Paper: PMC11930488
Gene lists read by software from the paper's tables and supplementary files (Rummagene). Names were converted to human gene symbols, whatever the organism studied; row order is not kept.

Column: sj-docx-1-cll-10.1177_09636897251323339.docx-0-Autophagy_GO_0006914_MGI_AmiGO_2
Genes (496): SNX30, SEC22B, WDR45, TLR2, HMGB1, ACBD5, SNAP29, ZKSCAN3, FEZ2, GABARAP, MAP2K1, IFI16, TP53, USP13, MAP1S, KAT5, SNAPIN, ARFIP2, UMOD, VPS36, SNX7, PYCARD, RIPK2, MEFV, PIK3C3, TMEM74, RALB, ULK3, MTMR4, SMCR8, HERC1, FIS1, HK2, CHMP1B, TRIM65, RNF31, MTM1, ZFYVE1, IL4, RAB3GAP1, DAPK1, TSC2, IKBKG, NBR1, LAMP3, TBC1D17, SNCA, ATG16L2, CHMP4C, GOPC, CD84, S100A8, MARK2, MAP1LC3B2, MT3, SLC25A5, TGFBRAP1, TRIM6, TMEM39A, VPS33A, WDR41, CHMP5, SPATA33, VPS33B, UFM1, LAMP2, UBQLN4, SMURF1, RGS19, SUPT20H, TRIM17, MTMR9, UBQLN1, TRIM38, KEAP1, WDR24, UBXN6, TP53INP2, RAB8A, FEZ1, EVA1A, BECN2, RAB33B, ATP2A2, USP10, SLC25A46, RAB43, RIMOC1, TRIML2, FUNDC2, SNX18, WDR81, HDAC6, TRIML1, RNF152, PIKFYVE, GSK3B, SESN3, ATG5, OPTN, ARSB, ATG9A, MTCL3, AMBRA1, STAT3, EIF4G2, HDAC10, TPCN1, HSP90AA1, CCNY, MAP1LC3C, CTSA, PTPN22, TRIM21, VPS37B, MCL1, KAT8, MLST8, DEPDC5, STING1, VTA1, GPR137B, EI24, SLC25A4, KLHL22, PIP4K2A, EIF2AK4, VPS39, S100A9, TRIM27, HSPA8, WASHC1, EHMT2, ANXA7, ARSA, ULK2, TRIM32, SPATA18, NPC1, MOAP1, AP4M1, MCOLN1, VPS4B, CRYBA1, NLRP6, PHF23, UFC1, ATG2A, RAB39B, CLTC, PLK3, RAB23, NRBF2, PRKD1, RETREG1, OGT, ATG101, LRBA, RETREG2, DCN, CHMP1A, BNIP3L, ROCK1, NUPR1, PIK3C2B, TBC1D12, TRIM5, FBXW7, GAA, GFAP, TNFAIP3, MTCL1, AUP1, MAP1LC3A, WDR6, ZC3H12A, FBXL2, MID2, STAM2, SH3BP4, DAPL1, FBXO7, MAPK15, NRBP2, HGS, VPS37C, GATA4, RRAGA, ATG4D, RAB7A, VPS18, PIK3C2A, RRAGC, CHMP4A, CISD1, VCP, PACS2, PLK2, RAB35, KDR, TRIM8, STAM, HUWE1, CASP1, SREBF1, STX12, CALCOCO2, ATF6, RMC1, VTI1A, RNF41, EMC6, UBA5, STBD1, VPS16, RPTOR, KLHL3, LEPR, VDAC1, CISD2, BAG3, TBK1, FOXK1, VTI1B, NOD1, BMF, TP53INP1, ERCC4, SH3GLB1, TRIM68, PIM2, FUNDC1, VMP1, RETREG3, TLR9, WIPI2, IL10, DRD2, MAPK3, MYO5A, CLEC16A, SNX14, AKT1, TRIM13, ATG3, GNAI3, CERS1, QSOX1, RAB1B, VPS37D, RNF5, TSG101, RUBCNL, MTDH, PRKAA1, YOD1, ATG7, SCFD1, CALM1, PLAA, SLC7A5, ATG16L1, BECN1, BOK, PIK3CB, KDM4A, ITGB4, SYT11, CAPN10, MAP1LC3B, MTCL2, TRAPPC8, STK11, RB1CC1, SPG11, ATP6V0A1, DDIT3, VPS13D, PMP22, TBC1D14, TSC1, UFL1, VAMP7, NPRL3, PLEKHM1, FYCO1, BCL2, LRRK2, TPCN2, TMEM59, TREM2, ATG12, VPS41, CDC37, IFT20, BCL2L11, DEPP1, ELAPOR1, GPR137, TOMM7, HTT, TOLLIP, TFEB, STX17, WIPI1, IFNG, CDK16, FOXK2, ENDOG, ZMPSTE24, ATG9B, UBXN2B, SYNPO2, ATG4C, USP30, UVRAG, MUL1, CHMP2A, VAMP8, MAPT, DHRSX, IL3, PJVK, IRF8, PGAM5, RAB19, BID, VPS13A, RNF185, TICAM1, IFT88, PSEN1, ORMDL3, LARP1, CLU, RASIP1, PIK3R4, POLDIP2, UBXN2A, TMBIM6, BCAS3, DRAM1, LIX1, FLCN, NSFL1C, ABL1, CHMP2B, EPG5, SEC16A, CLN3, FBXL4, ATP5IF1, SESN2, SRC, CHMP6, RNF213, PLEKHF1, ADRA1A, MTOR, PRKAA2, NHLRC1, DCAF12, EPM2A, EIF4G1, WDR45B, CTSK, CHMP7, PARL, ATP13A2, MTMR14, ADRB2, RAB3GAP2, PTK2, FOXO3, LGALS8, ATG4A, RUBCN, RNF166, ACER2, USP36, ATG4B, HIF1A, GSK3A, WAC, PIP4K2C, ZFYVE26, RAB24, GOLGA2, ILRUN, PAFAH1B2, SIRT1, HSPB8, GABARAPL2, HAP1, WDFY4, CHMP3, VPS25, UBQLN2, CPTP, TMEM150B, RUFY4, SVIP, GBA1, STUB1, ARL8B, DRD3, XBP1, LRSAM1, HTRA2, LMX1B, SNF8, SPTLC2, SCOC, DRAM2, NOD2, USP33, BNIP3, VPS11, TRIM14, TCIRG1, SESN1, CHMP4B, TM9SF1, DAP, DNM1L, SMG1, SBF2, PINK1, MFSD8, PIP4K2B, HPSE, WDFY3, HTR2B, PIK3R2, FNBP1L, VPS37A, AGER, LZTS1, MAP3K7, SIRT2, IL10RA, FOXO1, XPA, ATG2B, TAFAZZIN, GABARAPL1, RAB12, LEP, TMEM41B, VIPAS39, ATG14, ATM, NAMPT, RRAGB, CTSD, RAB1A, MTMR3, TRIB3, NPRL2, GRAMD1A, TSPO, SPTLC1, MVB12A, ATG13, VPS4A, VPS51, RRAGD, SEC16B, ATG10, TBC1D25, ULK1, PHB2, VPS28, IRGM, CDKN2A, CTTN, SNX4, TECPR2, LIX1L, TBC1D5, TECPR1, TIGAR, SMO, TEX264, VPS13C, TMEM208, GPSM1, SRPX, HMOX1, DDRGK1, TRAPPC4, RAB39A, PRKN, MFN2, PARK7, SQSTM1

Column: sj-docx-1-cll-10.1177_09636897251323339.docx-0-Autophagy_GO_0006914_AmiGO_2_Human
Genes (299): UBXN2A, TSG101, OPTN, HMGB1, VAMP7, ATG9A, SRPX, RETREG1, SYT11, TOLLIP, HERC1, LAMP2, MAP1LC3A, SNX14, RNF213, AMBRA1, WDR45B, VPS39, GRAMD1A, VTI1A, SPATA18, DAP, STBD1, UBQLN4, TMEM208, VPS37D, TMEM39A, VPS33A, BECN2, ACBD5, BCAS3, RAB7A, CTSK, RAB24, IRGM, BAG3, ATP2A2, PIK3C2B, C9orf72, ELAPOR1, CLU, HDAC6, RUBCNL, FBXL4, CHMP7, WDFY3, YOD1, ATG16L1, CHMP1B, STX17, MFSD8, ULK1, PIK3C3, VPS13A, PIK3R4, CHMP5, VPS11, SLC25A46, MTOR, ATG2A, STAM, NRBF2, SMURF1, TP53INP1, MARK2, C19orf12, DRAM1, TFEB, FUNDC1, SH3GLB1, EVA1A, MCOLN1, RAB23, RNF41, PLEKHM1, NBR1, RGS19, ATG9B, WDR41, ULK2, SUPT20H, ATP13A2, TRIM17, PIP4K2A, ARL8B, RAB1A, ATG4A, VPS37A, PHB2, CHMP1A, FIS1, VPS33B, UVRAG, MAPK3, UBXN6, LRSAM1, VTI1B, NHLRC1, CHMP4C, GABARAP, RIPK2, WDR81, TBC1D25, TMEM41B, MAP1LC3C, PARK7, UBQLN2, PACS2, SEC16A, PRKAA1, MAP1LC3B, VIPAS39, RAB33B, ARFIP2, OGT, CHMP3, RB1CC1, TMBIM6, EPG5, TBC1D5, HDAC10, VPS36, TAFAZZIN, VPS28, USP13, DRD3, KLHL3, RETREG3, MAP1S, CD84, SRC, RAB12, TMEM74, LRBA, RETREG2, VPS25, RUBCN, RAB39B, CALM1, UBA5, ATG101, NSFL1C, PHF23, WDR24, MTM1, CALCOCO2, WIPI2, VPS18, PIP4K2B, ATG2B, SNAPIN, NOD2, MTMR14, TMEM59, PTPN22, RNF166, VTA1, CHMP4B, DRD2, CHMP6, VAMP8, VPS41, NOD1, ATG3, CHMP2B, ATG16L2, UFM1, SMCR8, LRRK2, TRAPPC4, RUFY4, STING1, ARSB, USP10, RAB39A, TRAPPC8, RAB19, S100A9, TGFBRAP1, PJVK, CHMP4A, TP53INP2, HGS, CLN3, TECPR1, LIX1L, GAA, FNBP1L, GABARAPL1, PSEN1, FOXO1, DRAM2, PGAM5, ABL1, AUP1, SIRT2, TRIM5, TEX264, PRKAA2, SYNPO2, DDRGK1, ATG4C, ANXA7, GABARAPL2, EMC6, WIPI1, ZFYVE26, IRF8, HAP1, VPS4A, BECN1, STAM2, CTSD, VPS51, STX12, TECPR2, CLTC, UFC1, FUNDC2, VPS4B, ATG4B, GPR137B, UMOD, TP53, MVB12A, ATG4D, SPG11, TMEM150B, RAB1B, SPATA33, VPS37B, SBF2, RAB43, ATG5, ATG7, GPR137, HSPA8, ILRUN, TM9SF1, RMC1, EI24, VPS16, UFL1, UBXN2B, ZFYVE1, STK11, MAP1LC3B2, TBC1D17, GBA1, SNF8, CISD2, VPS37C, ATG14, PLAA, RIMOC1, NPC1, HSP90AA1, HMOX1, UBQLN1, XBP1, PINK1, TBC1D14, ZKSCAN3, PRKN, CLEC16A, S100A8, FBXO7, SNX7, TCIRG1, ULK3, AP4M1, SQSTM1, VMP1, BNIP3, SNAP29, SNX30, WDR45, STUB1, DEPP1, IFI16, ATG10, MTMR3, PIK3CB, ATG12, RNF185, WDFY4, MFN2, VCP, USP30, ITGB4, RAB35, LIX1, SEC16B, LGALS8, TIGAR, ATG13, CHMP2A, MOAP1, RAB8A
